Paper: PMC12173888
Gene lists read by software from the paper's tables and supplementary files (Rummagene). Names were converted to human gene symbols, whatever the organism studied; row order is not kept.

Column: DataSheet1.pdf-0-Analyte
Genes (10): IL6, MT-CO2, CEBPB, IL10, CCL5, CXCL1, CD68, SOCS3, CXCL5, CXCL2
